Paper: PMC9850166
Source: Rummagene, which extracts columns of genes from supplementary tables. Genes are given as human symbols even where the study used another organism, and not in the table's order.

Column: Table_1.DOCX-2-Gene_Name
Caption: PM2.5 and meteorological data, and found no significant correlation between PM2.5, temperature, or humidity (**Supplementary Table 1**)  Click here for additional data file
Genes (7): ABCB8, F2R, INPP5A, KCNK10, MGST3, RARA, WIPF2

Column: fpubh-10-1069685.nxml--Unnamed_5
Caption: gene structural elements, their chromosomes, and their correlation coefficients with PM2.5 are shown in **Table 3**  Characteristics of DMPs associated with PM2.5 exposure in genome-wide methylation analysis, sorted by FDRINPP5AIQCCWIPF2C9orf16KLHL12C2orf73MGST3ZFP64ARL1USP54RARαHN1LKCNK10TCEANCABCB8GFERZNF691F2RAPEH
Genes (17): ABCB8, APEH, ARL1, BBLN, CIMIP6, F2R, GFER, INPP5A, IQCC, KCNK10, KLHL12, MGST3, TCEANC, USP54, WIPF2, ZFP64, ZNF691
